Paper: PMC4664757 (part 5 of 13)
Source: Rummagene, which extracts columns of genes from supplementary tables. Genes are given as human symbols even where the study used another organism, and not in the table's order.

Column: mmc2.xlsx-R15H9-Chinese; mmc2.xlsx-R15H9-Human
Genes (102): ABITRAM, ACO1, AIF1L, AK3, ANGPTL2, ANP32B, APTX, ARHGEF39, ATP6V1G1, AUH, B4GALT1, BICD2, BRD3, CAAP1, CD274, CDC37L1, CENPP, CNTFR, DAPK1, DIRAS2, EEIG1, ELAVL2, FAM78A, FBP1, FBP2, FUBP3, FXN, GALNT12, GKAP1, GLE1, GLIPR2, GNA14, GNAQ, GTF3C4, HSD17B3, HSDL2, JAK2, KIAA1958, KLF9, LHX2, LPAR1, MAMDC2, MED27, MOB3B, MTAP, NAA35, NAIF1, NFIL3, NMRK1, NPR2, NTNG2, NTRK2, NUDT2, PALM2AKAP2, PDCD1LG2, PLAA, PLPPR1, PRPF4, PSMB7, PTAR1, RAB14, RAD23B, RC3H2, RCL1, RIGI, RMI1, RNF20, RORB, RUSC2, SH3GLB2, SHC3, SLC1A1, SLC31A1, SLC71A2, SMU1, SNAPC3, SPTAN1, STOM, STRBP, STX17, STXBP1, SURF4, SYK, TDRD7, TLE1, TMEM38B, TMOD1, TNFSF15, TNFSF8, TRAF1, TRIM32, TRMT10B, TXN, UBAP1, UGCG, URM1, VAV2, VLDLR, ZBTB5, ZCCHC7, ZNF189, ZNG1A

Column: mmc2.xlsx-R16H17-Chinese_Gene
Genes (177): AATF, ACACA, ACOX1, ADPRM, AIPL1, ALKBH5, APPBP2, ARMC7, ASIC2, ASPA, ATP5PD, ATPAF2, B9D1, BLTP2, BRCA1, CA10, CCDC42, CCDC47, CCL18, CCL5, CCR7, CDC42EP4, CDK12, CDK5R1, CDK5RAP3, CDR2L, CNTNAP1, CNTROB, COG1, COX10, CRHR1, CRYBA1, CYB5D2, CYTH1, DCAKD, DDX42, DDX5, DEK, DHRS11, DHRS7B, DLG4, DNAJC7, DRG2, DUSP3, DVL2, EZH1, FAM222B, FKBP10, FLCN, FN3KRP, FTSJ3, FXR2, GABARAP, GID4, GLOD4, GOSR1, GOSR2, HDAC5, HEXIM2, HLF, HNF1B, HOXB1, HS3ST3A1, ICAM2, IGF2BP1, IGFBP4, JPT1, KCNJ2, KIF1C, KRT222, LASP1, LIG3, LSM12, LUC7L3, MAP2K3, MAP2K6, MAP3K14, MAP3K3, MED11, MED31, MED9, METTL2A, MGAT5B, MMP28, MRPL10, MRPS23, MRPS7, MYH1, MYH2, NAT9, NFE2L1, NKIRAS2, NLE1, NLRP1, NME1, NPTN, NPTX1, NUFIP2, OGFOD3, OMG, ORMDL3, PAFAH1B1, PELP1, PGAP3, PGS1, PHB1, PHF12, PITPNA, PLSCR3, PML, PMP22, PNPO, POLDIP2, PPM1D, PPP1R1B, PRKCA, PRPSAP1, PSMB3, PSMC5, PSMD12, PSMD3, RAB37, RAB5C, RBFOX3, RDM1, RETREG3, RHBDL3, RND2, RPAIN, RPL19, RPL27, SAP30BP, SARM1, SAT2, SCPEP1, SEC14L1, SHMT1, SKA2, SLC13A5, SLC43A2, SLC6A4, SMARCE1, SMG8, SNX11, SP2, SPOP, SRSF1, STX8, SYNRG, TBC1D16, TCAP, TMEM100, TMEM106A, TMEM11, TMEM220, TMEM94, TMEM97, TNFAIP1, TNFSF12, TNRC6C, TOM1L1, TOM1L2, TRIM37, TSPAN10, TVP23B, UTP6, VCF1, VMP1, WBP2, WSB1, WSCD1, XAF1, ZNF207, ZNF287, ZNF652, ZNHIT3, ZSWIM7

Column: mmc2.xlsx-R16H17-Human_Gene
Genes (577): AANAT, AARSD1, AATF, ABCA10, ABCA5, ABCA6, ABCA8, ABCA9, ABCC3, ABI3, ABR, ACACA, ACBD4, ACE, ACLY, ACOX1, ACSF2, ADAM11, ADAP2, ADORA2B, AFMID, AIPL1, AKAP1, AKAP10, ALDH3A1, ALDH3A2, ALKBH5, ALOX12, ALOX15, ALOXE3, ANKFN1, ANKFY1, ANKRD13B, ANKRD40, AP2B1, APOH, APPBP2, ARHGAP23, ARHGAP27, ARHGAP44, ARL17A, ARL17B, ARL4D, ARL5C, ARMC7, ARRB2, ARSG, ASIC2, ASPA, ATAD5, ATP1B2, ATP2A3, ATP5PD, AURKB, B4GALNT2, B9D1, BCAS3, BLMH, BLTP2, BPTF, BRCA1, BRIP1, C17orf67, C17orf78, C1QBP, C1QL1, CA10, CACNA1G, CACNB1, CACNG4, CALCOCO2, CAMKK1, CAMTA2, CARD14, CASC3, CASKIN2, CBX4, CCDC200, CCDC40, CCDC47, CCL13, CCL15, CCL5, CCL7, CCT6B, CD300A, CD300E, CD300LD, CD79B, CDC27, CDC42EP4, CDC6, CDK12, CDK5RAP3, CDR2L, CDRT4, CEP112, CEP95, CFAP52, CFAP97D1, CHCT1, CHD3, CHRNB1, CISD3, CLDN7, CLEC10A, CLTC, CLUH, CNTNAP1, COG1, COIL, COL1A1, COPS3, COPZ2, COX10, COX11, CPD, CRHR1, CRLF3, CRYBA1, CTC1, CTDNEP1, CUEDC1, CYB561, CYB5D2, CYTH1, DCAF7, DCAKD, DDX42, DDX5, DGKE, DHRS11, DHRS13, DHRS7B, DHRS7C, DHX33, DHX40, DHX8, DLX4, DNAH17, DNAH2, DNAH9, DNAI2, DNAJC7, DPH1, DRC3, DRG2, DUSP14, EFCAB13, EFCAB3, EFCAB5, EFNB3, EFTUD2, ELAC2, EME1, ENDOV, ENPP7, EPN2, EPN3, ERAL1, ERBB2, ERN1, ETV4, EVPL, FAM117A, FAM20A, FAM222B, FBF1, FBXL20, FBXW10, FBXW10B, FGF11, FLCN, FLII, FLOT2, FMNL1, FXR2, GAA, GAS7, GDPD1, GGA3, GGNBP2, GHDC, GID4, GIP, GIT1, GLP2R, GNA13, GOSR1, GPATCH8, GPR179, GPRC5C, GRB2, GRB7, GRN, HAP1, HCRT, HDAC5, HEATR6, HEATR9, HELZ, HEXIM2, HLF, HNF1B, HOXB3, HROB, HS3ST3A1, HS3ST3B1, HSF5, ICAM2, IGF2BP1, IKZF3, INCA1, INPP5K, INTS2, ITGA3, ITGAE, ITGB3, ITGB4, JPT1, JUP, KANSL1, KAT7, KCNH4, KCNJ12, KCNJ16, KCNJ2, KCTD2, KDM6B, KIAA0753, KIF18B, KIF19, KIF1C, KPNA2, KPNB1, KRT10, KRT222, KRT23, KRT25, KRT26, KRT28, KRT36, KSR1, LASP1, LINC02210-CRHR1, LLGL1, LLGL2, LPO, LRRC37A, LRRC37A2, LRRC37A3, LRRC37B, LRRC3C, LRRC46, LRRC59, LRRC75A, LSM12, LUC7L3, LYRM9, MAP2K3, MAP2K4, MAP2K6, MAP3K14, MAP3K3, MAPT, MBTD1, MED1, MED13, MED24, MED9, MEIOC, MEOX1, METTL16, METTL2A, MFSD11, MGAT5B, MIEF2, MIEN1, MIF4GD, MINK1, MIS12, MLLT6, MMD, MNT, MPP3, MPRIP, MRC2, MRM1, MRPL38, MRPL45, MRPL58, MSI2, MSL1, MTMR4, MXRA7, MYBBP1A, MYH1, MYH10, MYH13, MYH2, MYH3, MYH4, MYH8, MYL4, MYO15A, MYO15B, MYO18A, MYO19, MYO1D, MYOCD, NBR1, NCBP3, NCOR1, NDEL1, NEUROD2, NF1, NFE2L1, NGFR, NHERF1, NKIRAS2, NLGN2, NLK, NLRP1, NME1-NME2, NMT1, NOL11, NPEPPS, NR1D1, NSF, NSRP1, NT5C3B, NT5M, NTN1, NUFIP2, NUP85, NXN, NXPH3, ODAD4, OSBPL7, OTOP2, OTOP3, P2RX5, PAFAH1B1, PCGF2, PCTP, PELP1, PEMT, PFAS, PGS1, PHF12, PHF23, PHOSPHO1, PIGL, PIGS, PIGW, PIK3R5, PIK3R6, PIP4K2B, PIRT, PITPNA, PITPNC1, PITPNM3, PLD6, PLEKHM1, PLXDC1, PMP22, POLR2A, PPM1E, PPP1R1B, PRKAR1A, PRKCA, PRPF8, PRPSAP1, PRR11, PRR29, PSMC3IP, PSMD12, PTGES3L-AARSD1, PTRH2, PYY, RAB11FIP4, RAB34, RAB37, RAB5C, RABEP1, RAD51C, RAI1, RAP1GAP2, RARA, RASL10B, RBFOX3, RDM1, RETREG3, RFFL, RGS9, RHBDL3, RHOT1, RNF135, RNF157, RNF167, RNF213, RNF43, RPA1, RPAIN, RPH3AL, RPL19, RPL26, RPTOR, RTN4RL1, RUNDC1, SAMD14, SAP30BP, SARM1, SCIMP, SCO1, SCPEP1, SCRN2, SDK2, SENP3, SEPTIN4, SERPINF2, SGCA, SGSM2, SHISA6, SHPK, SKA2, SKAP1, SLC13A2, SLC13A5, SLC16A5, SLC16A6, SLC25A19, SLC26A11, SLC38A12, SLC39A11, SLC43A2, SLC46A1, SLC47A1, SLC47A2, SLC4A1, SLC6A4, SLFN12, SLFN12L, SLFN13, SMARCD2, SMARCE1, SMCR8, SMG6, SMG8, SMURF2, SMYD4, SNX11, SOCS7, SOX9, SP2, SP6, SPAG7, SPAG9, SPATA20, SPATA22, SPECC1, SPHK1, SPNS2, SPNS3, SPOP, SRCIN1, SREBF1, SRP68, SRR, SSH2, ST6GALNAC1, ST6GALNAC2, STAC2, STARD3, STAT3, STAT5B, STRADA, STX8, STXBP4, SUMO2, SUPT4H1, SUPT6H, SUZ12, SYNGR2, SYNRG, TAC4, TACO1, TADA2A, TAF15, TANC2, TAOK1, TBC1D16, TBC1D3, TBC1D3C, TBC1D3F, TBC1D3H, TBC1D3K, TBC1D3L, TBKBP1, TBX2, TBX21, TBX4, TEX14, TEX2, THRA, TIMP2, TK1, TLK2, TM4SF5, TMC6, TMC8, TMEM102, TMEM106A, TMEM132E, TMEM92, TMEM94, TMEM97, TMIGD1, TNFAIP1, TNFRSF13B, TNFSF12, TNFSF12-TNFSF13, TNK1, TNRC6C, TOM1L1, TOM1L2, TOP3A, TRIM37, TRPV1, TRPV2, TRPV3, TSR1, TTC19, TTLL6, TTYH2, TUBD1, TUBG1, TUBG2, TVP23C, TVP23C-CDRT4, UBE2G1, UBE2O, UBE2Z, UBTF, ULK2, UNC13D, UNK, USH1G, USP32, USP43, USP6, UTP18, UTP6, VAMP2, VAT1, VCF1, VMA12, VMP1, VPS53, VTN, WBP2, WDR81, WFIKKN2, WIPF2, WIPI1, WNT3, WNT9B, WRAP53, WSB1, WSCD1, YPEL2, ZNF18, ZNF624, ZNF652, ZNHIT3, ZSWIM7, ZZEF1

Column: mmc2.xlsx-R16H17-Chinese; mmc2.xlsx-R16H17-Human
Genes (116): AATF, ACACA, ACOX1, AIPL1, ALKBH5, APPBP2, ARMC7, ASIC2, ASPA, ATP5PD, B9D1, BLTP2, BRCA1, CA10, CCDC47, CCL5, CDC42EP4, CDK12, CDK5RAP3, CDR2L, CNTNAP1, COG1, COX10, CRHR1, CRYBA1, CYB5D2, CYTH1, DCAKD, DDX42, DDX5, DHRS11, DHRS7B, DNAJC7, DRG2, FAM222B, FLCN, FXR2, GID4, GOSR1, HDAC5, HEXIM2, HLF, HNF1B, HS3ST3A1, ICAM2, IGF2BP1, JPT1, KCNJ2, KIF1C, KRT222, LASP1, LSM12, LUC7L3, MAP2K3, MAP2K6, MAP3K14, MAP3K3, MED9, METTL2A, MGAT5B, MYH1, MYH2, NFE2L1, NKIRAS2, NLRP1, NUFIP2, PAFAH1B1, PELP1, PGS1, PHF12, PITPNA, PMP22, PPP1R1B, PRKCA, PRPSAP1, PSMD12, RAB37, RAB5C, RBFOX3, RDM1, RETREG3, RHBDL3, RPAIN, RPL19, SAP30BP, SARM1, SCPEP1, SKA2, SLC13A5, SLC43A2, SLC6A4, SMARCE1, SNX11, SP2, SPOP, STX8, SYNRG, TBC1D16, TMEM106A, TMEM94, TMEM97, TNFAIP1, TNFSF12, TNRC6C, TOM1L1, TOM1L2, TRIM37, UTP6, VCF1, VMP1, WBP2, WSB1, WSCD1, ZNF652, ZNHIT3, ZSWIM7

Column: mmc2.xlsx-R17H13-Chinese_Gene
Genes (58): ALG11, ALG5, ALOX5AP, ANKRD10, ARL11, CCDC122, CDK8, CHAMP1, COMMD6, CRYL1, CSNK1A1L, DNAJC3, ELF1, ESD, EXOSC8, F10, FBXL3, GTF2F2, HTR2A, ITM2B, KATNAL1, KCTD12, KLF12, KLHL1, LACC1, LCP1, LHFPL6, LNX2, LPAR6, MTMR6, MTRF1, NAA16, PCDH17, PCDH9, POMP, PSPC1, RAP2A, RB1, RCBTB1, RFC3, RGCC, RXFP2, SLC15A1, SLC7A1, SLITRK5, SMAD9, STARD13, STK24, STOML3, TBC1D4, TEX26, TEX30, UBAC2, UBL3, UCHL3, URAD, WASF3, ZMYM2

Column: mmc2.xlsx-R17H13-Human_Gene
Genes (248): ABCC4, ABHD13, ADPRHL1, AKAP11, ALG11, ALG5, ALOX5AP, ARHGEF7, ARL11, ATP11A, ATP12A, ATP7B, ATP8A2, B3GLCT, BIVM, BIVM-ERCC5, BORA, BRCA2, C13orf42, CAB39L, CBY2, CCDC122, CCDC169, CCDC169-SOHLH2, CCDC70, CCNA1, CDADC1, CDK8, CKAP2, CLDN10, CLYBL, CNMD, COG3, COG6, COL4A1, COL4A2, COMMD6, CPAP, CPB2, CRYL1, DACH1, DAOA, DCLK1, DGKH, DHRS12, DIAPH3, DIS3, DLEU7, DNAJC15, DNAJC3, DOCK9, DZIP1, EBPL, EDNRB, EEF1AKMT1, EFNB2, ELF1, ENOX1, EPSTI1, ERCC5, ERICH6B, ESD, EXOSC8, F7, FAM124A, FAM216B, FARP1, FBXL3, FGF14, FGF9, FLT1, FLT3, FNDC3A, FOXO1, FREM2, FRY, GGACT, GJA3, GJB6, GPALPP1, GPC5, GPC6, GTF2F2, GTF3A, HNRNPA1L2, HS6ST3, HSPH1, HTR2A, IFT88, IL17D, INTS6, IPO5, IRS2, ITGBL1, ITM2B, KATNAL1, KBTBD6, KCNRG, KCTD4, KL, KLF12, KLF5, KLHL1, KPNA3, LATS2, LCP1, LHFPL6, LMO7, LNX2, LPAR6, LRCH1, LRRC63, LRTM3, MBNL2, MED4, MEDAG, METTL21C, MICU2, MIPEP, MPHOSPH8, MRPL57, MRPS31, MTIF3, MTMR6, MTRF1, MTUS2, MYCBP2, MYO16, MZT1, N4BP2L1, N4BP2L2, NAA16, NALCN, NALF1, NBEA, NDFIP2, NEK3, NEK5, NHLRC3, NUDT15, NUFIP1, NUP58, OLFM4, OXGR1, PAN3, PARP4, PCCA, PCDH17, PCDH20, PCDH9, PCID2, PDS5B, PDX1, PHF11, PIBF1, POGLUT2, POLR1D, POMP, POSTN, PROSER1, PRR20A, PRR20B, PRR20C, PRR20D, PRR20E, PSPC1, RAP2A, RASL11A, RB1, RBM26, RCBTB1, RCBTB2, RFC3, RFXAP, RGCC, RNASEH2B, RNF17, RNF6, RUBCNL, RXFP2, SACS, SAP18, SCEL, SERP2, SERTM1, SETDB2, SGCG, SIAH3, SKA3, SLAIN1, SLC10A2, SLC15A1, SLC25A15, SLC25A30, SLC46A3, SLC7A1, SLITRK1, SLITRK5, SMAD9, SMIM2, SOHLH2, SPACA7, SPART, SPATA13, SPRYD7, STARD13, STK24, STOML3, SUCLA2, SUGT1, SUPT20H, TBC1D4, TDRD3, TEX26, TGDS, THSD1, TM9SF2, TMEM272, TMTC4, TNFRSF19, TNFSF11, TNFSF13B, TPP2, TPT1, TPTE2, TRIM13, TRPC4, TSC22D1, TUBGCP3, UBAC2, UBL3, UCHL3, UFM1, UGGT2, USP12, USPL1, VPS36, VWA8, WASF3, WBP4, WDFY2, XPO4, ZAR1L, ZC3H13, ZDHHC20, ZIC2, ZMYM2, ZMYM5

Column: mmc2.xlsx-R17H13-Chinese; mmc2.xlsx-R17H13-Human
Genes (48): ALG11, ALG5, ALOX5AP, ARL11, CCDC122, CDK8, COMMD6, CRYL1, DNAJC3, ELF1, ESD, EXOSC8, FBXL3, GTF2F2, HTR2A, ITM2B, KATNAL1, KLF12, KLHL1, LCP1, LHFPL6, LNX2, LPAR6, MTMR6, MTRF1, NAA16, PCDH17, PCDH9, POMP, PSPC1, RAP2A, RB1, RCBTB1, RFC3, RXFP2, SLC15A1, SLC7A1, SLITRK5, SMAD9, STARD13, STK24, STOML3, TBC1D4, UBAC2, UBL3, UCHL3, WASF3, ZMYM2

Column: mmc2.xlsx-R18H18-Chinese_Gene
Genes (60): ACAA2, AQP4, ATP5F1A, B4GALT6, CBLN2, CD226, CDH7, CHST9, CNDP2, CYB5A, DOK6, FHOD3, GALNT1, IMPA2, IMPACT, INO80C, KDSR, LDLRAD4, LMAN1, MAPK4, MAPRE2, MC5R, MIMS1, MYL12A, MYL12B, NAPG, NDC80, NDUFV2, NETO1, NOL4, PSMG2, RAB31, RBBP8, RIT2, RNF152, ROCK1, RPRD1A, SERPINB10, SERPINB11, SKA1, SLC66A2, SMAD2, SMAD4, SMCHD1, SNRPD1, SS18, ST8SIA5, SYT4, THOC1, TMX3, TPGS2, TWSG1, TXNL1, TYMS, USP14, VPS4B, YES1, ZBTB14, ZNF24, ZNF397

Column: mmc2.xlsx-R18H18-Human_Gene
Genes (203): ADCYAP1, AFG3L2, AKAIN1, ALPK2, ANKRD12, ANKRD29, ANKRD62, APCDD1, AQP4, ARHGAP28, ARK2C, ARK2N, ASXL3, ATP5F1A, ATP8B1, B4GALT6, BCL2, BOD1L2, C18orf54, C18orf63, CABLES1, CABYR, CBLN2, CCBE1, CCDC102B, CCDC178, CCDC68, CD226, CDH19, CDH2, CDH20, CDH7, CELF4, CEP192, CEP76, CFAP53, CHST9, CLUL1, CNDP1, CNDP2, COLEC12, CPLX4, CTAGE1, CTIF, CYB5A, DCC, DIPK1C, DLGAP1, DOK6, DSC1, DSC2, DSC3, DSG1, DSG2, DSG3, DSG4, DTNA, DYM, ELAC1, ELOA2, ELP2, EMILIN2, ENOSF1, EPB41L3, EPG5, ESCO1, FBXO15, FECH, FHOD3, GALNT1, GAREM1, GATA6, GNAL, GREB1L, HAUS1, HDHD2, HRH4, IER3IP1, IMPA2, IMPACT, INO80C, KATNAL2, KCTD1, KIAA1328, KLHL14, L3MBTL4, LAMA1, LAMA3, LDLRAD4, LIPG, LOXHD1, LPIN2, MALT1, MAPK4, MAPRE2, MBD1, MBD2, MBP, MC2R, ME2, MEP1B, MEX3C, MIB1, MOCOS, MPPE1, MRO, MTCL1, MYL12A, MYL12B, MYO5B, MYOM1, NAPG, NDC80, NDUFV2, NEDD4L, NETO1, NOL4, NPC1, ONECUT2, OSBPL1A, PHLPP1, PIAS2, PIEZO2, PIGN, PIK3C3, POLI, PPP4R1, PRELID3A, PSMA8, PSMG2, PSTPIP2, PTGR3, PTPN2, PTPRM, RAB12, RAB27B, RAB31, RALBP1, RBBP8, RELCH, RIOK3, RIT2, RMC1, RNF125, RNF138, RNF152, RNMT, ROCK1, RPRD1A, RTTN, SEC11C, SEH1L, SERPINB10, SERPINB13, SERPINB2, SERPINB4, SERPINB5, SERPINB8, SETBP1, SIGLEC15, SKOR2, SLC14A1, SLC14A2, SLC35D4, SLC39A6, SMAD2, SMAD4, SMAD7, SMCHD1, SNRPD1, SOCS6, SPIRE1, SS18, ST8SIA3, ST8SIA5, STARD6, SYT4, TAF4B, TCF4, TGIF1, THOC1, TIMM21, TMX3, TNFRSF11A, TPGS2, TRAPPC8, TSHZ1, TTC39C, TWSG1, TXNL1, TYMS, USP14, VAPA, VPS4B, WDR7, YES1, ZBTB7C, ZCCHC2, ZNF236, ZNF407, ZNF516, ZNF521, ZNF532

Column: mmc2.xlsx-R18H18-Chinese; mmc2.xlsx-R18H18-Human
Genes (48): AQP4, ATP5F1A, B4GALT6, CBLN2, CD226, CDH7, CHST9, CNDP2, CYB5A, DOK6, FHOD3, GALNT1, IMPA2, IMPACT, INO80C, LDLRAD4, MAPK4, MAPRE2, MYL12A, MYL12B, NAPG, NDC80, NDUFV2, NETO1, NOL4, PSMG2, RAB31, RBBP8, RIT2, RNF152, ROCK1, RPRD1A, SERPINB10, SMAD2, SMAD4, SMCHD1, SNRPD1, SS18, ST8SIA5, SYT4, THOC1, TMX3, TWSG1, TXNL1, TYMS, USP14, VPS4B, YES1

Column: mmc2.xlsx-R19H19-Chinese_Gene
Genes (95): ABHD8, ACTN4, ADAMTS10, ADGRE2, AKAP8L, AKT2, AP1M1, AP2A1, APOC2, ARMC6, ATP1A3, B9D2, BABAM1, BAX, CEBPG, COQ8B, COX6B1, CYP2B6, CYP4F22, CYP4F8, DHPS, DMPK, DNM2, EEF2, EGLN2, ETFB, FKBP8, GARRE1, GNA11, GYS1, HACL2, HNRNPL, HSH2D, ICAM3, KCTD15, KDELR1, KDM4B, KLF1, KLK5, LDLR, LILRA2, LIN7B, LRP3, MEF2B, NAPA, NECTIN2, NLRP11, NLRP5, NLRP7, NLRP8, NOSIP, OPA3, PGPEP1, PLD3, PPAN, PPP2R1A, PRPF31, R3HDM4, RAB11B, RAB3A, RAB3D, RBM42, RPL28, RPS5, RPS9, RUVBL2, SERTAD3, SGTA, SIGLEC5, SIGLECL1, SLC25A23, SLC25A42, SLC7A9, SNRNP70, SNRPA, SPINT2, SUPT5H, TMEM147, TMEM205, TMEM47, TMEM91, TNPO2, UBE2M, UPK1A, WDR83, WDR83OS, ZNF175, ZNF177, ZNF304, ZNF345, ZNF507, ZNF787, ZNF790, ZNF805, ZSCAN5A

Column: mmc2.xlsx-R19H19-Human_Gene
Genes (566): ABCA7, ABHD8, ACER1, ACP7, ACSBG2, ACTN4, ADAMTS10, ADGRE1, ADGRE2, ADGRE3, AKAP8L, AKT2, ALKBH6, ALKBH7, ANGPTL4, ANKRD24, ANKRD27, AP1M1, AP1M2, AP2A1, AP2S1, AP3D1, APC2, APLP1, ARHGAP33, ARHGAP35, ARHGAP45, ARHGEF1, ARHGEF18, ARID3A, ARRDC2, ARRDC5, ATP13A1, ATP4A, ATP8B3, AXL, B3GNT3, BAX, BCAT2, BCKDHA, BCL2L12, BLVRB, BRD4, BTBD2, C19orf25, C19orf44, C19orf47, C19orf73, C19orf81, C3, CACNA1A, CACNG8, CADM4, CALR3, CAMSAP3, CAPN12, CAPS, CARD8, CARM1, CASP14, CATSPERD, CATSPERG, CBARP, CCDC61, CCL25, CD22, CD320, CD33, CEACAM1, CEACAM16, CEACAM20, CEACAM21, CEACAM3, CEACAM4, CEACAM6, CEACAM8, CEP89, CERS1, CERS4, CHERP, CHST8, CIC, CKM, CLASRP, CLEC17A, CLIP3, CLPTM1, COL5A3, COPE, COX6B1, CPAMD8, CPT1C, CRTC1, CRX, CTU1, CYP2A13, CYP2B6, CYP2F1, CYP2S1, CYP4F11, CYP4F22, CYTH2, DEDD2, DENND1C, DKKL1, DMAC2, DMKN, DNASE2, DNM2, DNMT1, DOCK6, DPF1, DPP9, EIF3K, ELANE, ELAVL1, ELAVL3, ELL, EMC10, EML2, EPS15L1, EPS8L1, ERCC1, ERCC2, ERF, ETFB, ETHE1, EXOSC5, FAM187B, FAM32A, FARSA, FBN3, FBXO17, FBXO27, FCAR, FCGBP, FCHO1, FEM1A, FFAR2, FIZ1, FKBP8, FKRP, FTL, FUT2, FXYD1, FXYD5, FXYD7, GAPDHS, GARIN5A, GARRE1, GATAD2A, GCDH, GDF1, GET3, GIPR, GMIP, GNA11, GNA15, GNG7, GP6, GPATCH1, GPR108, GPR4, GRAMD1A, GRIK5, GRIN3B, GRWD1, GYS1, HAS1, HAUS5, HDGFL2, HIF3A, HIPK4, HNRNPL, HNRNPM, HNRNPUL1, HOOK2, HPN, HSD17B14, HSH2D, HSPB6, ICAM1, IGFLR1, IGSF23, IL12RB1, IL27RA, ILF3, INSR, ITPKC, JAK3, KANK2, KASH5, KCNN1, KCNN4, KCTD15, KDELR1, KDM4B, KEAP1, KIR2DL3, KIR3DL2, KLHL26, KLK5, KLK8, KMT5C, KXD1, LAIR1, LDLR, LENG8, LGI4, LIG1, LILRA5, LILRB4, LINGO3, LIPE, LMNB2, LONP1, LRFN3, LRP3, LRRC25, LRRC4B, LRRC8E, LSM14A, LSR, LTBP4, LYL1, LYPD3, MAG, MAP1S, MAP2K2, MAP3K10, MARK4, MAST1, MAST3, MAU2, MCOLN1, MED25, MED26, MEGF8, MIER2, MISP, MOB3A, MPV17L2, MRI1, MUC16, MVB12A, MYH14, MYO1F, MYO9B, MYPOP, NACC1, NCAN, NCLN, NCR1, NDUFA11, NDUFA13, NDUFA3, NDUFB7, NDUFS7, NECTIN2, NFIC, NFIX, NFKBID, NIBAN3, NLRP12, NLRP2, NLRP4, NLRP5, NLRP7, NLRP8, NMRK2, NOSIP, NOTCH3, NOVA2, NPAS1, NPHS1, NR2F6, NTN5, NUCB1, NUDT19, NWD1, OCEL1, OLFM2, OPA3, OSCAR, PAFAH1B3, PAK4, PBX4, PDCD5, PDE4A, PEAK3, PEPD, PGLS, PGLYRP2, PGPEP1, PHLDB3, PIN1, PIP5K1C, PKN1, PLA2G4C, PLEKHA4, PLIN3, PLPP2, PNPLA6, PPP1R12C, PPP1R13L, PPP1R37, PPP2R1A, PPP5C, PRAM1, PRKD2, PRODH2, PROSER3, PRR36, PRX, PSG3, PSG4, PSG5, PSG9, PSMC4, PSMD8, PTPRH, PTPRS, QPCTL, RAB3A, RAB4B, RANBP3, RASAL3, RASGRP4, RASIP1, RAVER1, RBM42, RCN3, RDH8, RELB, RFX2, RFXANK, RGL3, RGS9BP, RHPN2, RINL, RLN3, RNASEH2A, RPL36, RPS16, RPS5, RPSA2, RRAS, RTN2, RUVBL2, RYR1, SACK1E, SAE1, SAFB2, SAMD4B, SAXO5, SBK2, SBK3, SCAF1, SCN1B, SELENOV, SEMA6B, SH3GL1, SHANK1, SIGLEC10, SIGLEC7, SIGLECL1, SIN3B, SIPA1L3, SIRT6, SLC17A7, SLC1A6, SLC25A23, SLC25A41, SLC25A42, SLC27A1, SLC44A2, SLC7A9, SMARCA4, SMG9, SNRNP70, SNRPA, SPACA4, SPACA6, SPC24, SPHK2, SPINT2, SPMAP2, SPPL2B, SPTBN4, SSC5D, STRN4, STX10, SUGP1, SUGP2, SULT2B1, SUPT5H, SYCE2, SYCN, SYDE1, SYMPK, SYT3, TBCB, TDRD12, TECR, TEKTL1, THAP8, TICAM1, TIPE1, TJP3, TLE2, TMEM143, TMEM147, TMEM161A, TMEM221, TMEM259, TMIGD2, TMPRSS9, TNNT1, TNPO2, TOMM40, TPM4, TRAPPC6A, TRIM28, TRIP10, TRPM4, TSPAN16, TYK2, TYROBP, UBA2, UBA52, UNC13A, UPF1, USP29, VAV1, VMAC, VRK3, WDR62, WDR83, WDR87, WDR88, WIZ, WTIP, YJU2, ZC3H4, ZFP14, ZFP28, ZFP82, ZFR2, ZGLP1, ZIM2, ZIM3, ZNF112, ZNF114, ZNF132, ZNF14, ZNF146, ZNF160, ZNF175, ZNF20, ZNF211, ZNF223, ZNF225, ZNF229, ZNF234, ZNF253, ZNF260, ZNF266, ZNF274, ZNF28, ZNF320, ZNF329, ZNF331, ZNF345, ZNF350, ZNF415, ZNF416, ZNF417, ZNF418, ZNF419, ZNF420, ZNF431, ZNF432, ZNF44, ZNF446, ZNF460, ZNF461, ZNF468, ZNF470, ZNF480, ZNF490, ZNF491, ZNF526, ZNF527, ZNF529, ZNF540, ZNF544, ZNF554, ZNF557, ZNF558, ZNF559, ZNF559-ZNF177, ZNF563, ZNF564, ZNF565, ZNF566, ZNF567, ZNF568, ZNF571, ZNF573, ZNF577, ZNF578, ZNF582, ZNF583, ZNF585A, ZNF586, ZNF587, ZNF600, ZNF607, ZNF610, ZNF611, ZNF615, ZNF616, ZNF625, ZNF627, ZNF667, ZNF677, ZNF681, ZNF69, ZNF700, ZNF701, ZNF708, ZNF714, ZNF728, ZNF730, ZNF738, ZNF763, ZNF765, ZNF773, ZNF776, ZNF780A, ZNF780B, ZNF787, ZNF790, ZNF791, ZNF793, ZNF799, ZNF8, ZNF805, ZNF808, ZNF813, ZNF816, ZNF816-ZNF321P, ZNF829, ZNF83, ZNF836, ZNF841, ZNF846, ZNF850, ZNF865, ZNF875, ZNF878, ZNF91, ZNF93, ZSCAN18, ZSWIM4, ZSWIM9

Column: mmc2.xlsx-R19H19-Chinese; mmc2.xlsx-R19H19-Human
Genes (54): ABHD8, ACTN4, ADAMTS10, ADGRE2, AKAP8L, AKT2, AP1M1, AP2A1, BAX, COX6B1, CYP2B6, CYP4F22, DNM2, ETFB, FKBP8, GARRE1, GNA11, GYS1, HNRNPL, HSH2D, KCTD15, KDELR1, KDM4B, KLK5, LDLR, LRP3, NECTIN2, NLRP5, NLRP7, NLRP8, NOSIP, OPA3, PGPEP1, PPP2R1A, RAB3A, RBM42, RPS5, RUVBL2, SIGLECL1, SLC25A23, SLC25A42, SLC7A9, SNRNP70, SNRPA, SPINT2, SUPT5H, TMEM147, TNPO2, WDR83, ZNF175, ZNF345, ZNF787, ZNF790, ZNF805

Column: mmc2.xlsx-R20H16-Chinese_Gene
Genes (105): ADAT1, ARL2BP, ATXN1L, CACNG3, CARHSP1, CBFB, CCNF, CDH11, CDH13, CDH8, CDR2, CES5A, CFDP1, CHMP1A, CKLF, CLEC18A, CMTR2, COTL1, COX4I1, CPNE2, CREBBP, CTRB1, CX3CL1, CYB5B, DEXI, DHX38, DOK4, DRC4, DYNLRB2, E2F4, EMC8, EMP2, FA2H, FAM234A, FBXO31, FLYWCH2, GDE1, GFOD2, GNAO1, HMOX2, HSBP1, HSDL1, IL34, INO80E, IQCK, IRF8, KARS1, KIAA0513, LCMT1, LITAF, MEIOB, METTL22, MPHOSPH6, NAA60, NAE1, NDE1, NDUFAB1, NETO2, NMRAL1, NOB1, NQO1, NUDT7, PAGR1, PHKB, PLA2G15, POLR2C, PPP4C, PRKCB, PSKH1, PSMD7, RANBP10, RMI2, RNF40, RPGRIP1L, RRN3, SEC14L5, SGF29, SIAH1, SLC38A7, SLC6A2, SNN, SNX20, ST3GAL2, SYNGR3, TGFB1I1, TIGD7, TMC7, TMEM204, TMEM219, TMEM231, TPPP3, UBFD1, UBN1, UQCRC2, VAC14, VPS4A, WWP2, ZC3H7A, ZFP1, ZNF200, ZNF263, ZNF267, ZNF668, ZNF821, ZNRF1

Column: mmc2.xlsx-R20H16-Human_Gene
Genes (401): AARS1, ABAT, ABCA3, ABCC1, ABCC11, ABCC12, ACSM1, ACSM2A, ACSM2B, ACSM3, ACSM5, ADAMTS18, ADAT1, ADCY7, ADCY9, ADGRG1, ADGRG3, ADGRG5, AMDHD2, AMFR, AP1G1, APOBR, ARHGAP17, ATF7IP2, ATMIN, ATP2C2, ATP6V0D1, AXIN1, BANP, BBS2, BCKDK, BCO1, BEAN1, BICDL2, BMERB1, BRD7, C16orf46, C16orf54, C16orf78, C16orf82, C16orf96, CA5A, CA7, CACNG3, CALB2, CAPN15, CARHSP1, CARMIL2, CBFB, CCDC102A, CCL17, CCL22, CCNF, CCP110, CDH1, CDH11, CDH13, CDH16, CDH3, CDH5, CDH8, CDIP1, CDYL2, CENPN, CENPT, CEP20, CES1, CES2, CES4A, CES5A, CETP, CFAP20, CFAP263, CFDP1, CHD9, CHST4, CHST6, CHTF8, CIAPIN1, CIBAR2, CIITA, CKLF, CKLF-CMTM1, CLCN7, CLEC16A, CLEC18B, CLEC19A, CLMB, CMC2, CMIP, CMTM3, CMTM4, CNGB1, CNOT1, CNTNAP4, COG4, COG7, COG8, COQ9, CORO7, CORO7-PAM16, COTL1, CPNE2, CPPED1, CRAMP1, CREBBP, CRISPLD2, CRYM, CSNK2A2, CTCF, CYB5B, CYLD, DCTN5, DCUN1D3, DDX19B, DEXI, DHODH, DHX38, DNAH3, DNAJA2, DNAJA3, DOK4, DRC7, DUS2, DYNC1LI2, DYNLRB2, EARS2, EDC4, EEF2K, EIF3C, EIF3CL, EMC8, EMP2, ERCC4, ERI2, ERN2, ESRP2, FA2H, FAHD1, FAM234A, FBRS, FBXL19, FHOD1, FLYWCH2, FOXC2, FTO, FUS, GABARAPL2, GAN, GCSH, GDE1, GFOD2, GGA2, GINS2, GLG1, GLIS2, GLYR1, GNAO1, GOT2, GP2, GPR139, GPT2, GRIN2A, GSE1, GSG1L, GSPT1, GTF3C1, HAS3, HDIP1, HEATR3, HMOX2, HP, HPR, HS3ST2, HS3ST4, HSBP1, HSD17B2, HSDL1, HYDIN, IFT140, IFT38, IGFALS, IL21R, IL27, IL34, IL4R, IQCK, IRF8, IST1, ITFG1, ITGAD, ITGAL, ITGAM, ITGAX, JPH3, KARS1, KATNB1, KATNIP, KCNG4, KCTD13, KCTD19, KCTD5, KIAA0513, KIF22, KIFC3, KLHDC4, KLHL36, KNOP1, LCMT1, LITAF, LMF1, LONP2, LPCAT2, LRRC36, LUC7L, MAF, MARF1, MBTPS1, MEAK7, MEIOB, METTL22, MGRN1, MLKL, MMP2, MON1B, MOSMO, MPHOSPH6, MRTFB, MT1F, MTHFSD, MTSS2, MYH11, MYLK3, N4BP1, NAE1, NDE1, NDRG4, NDUFAB1, NETO2, NFAT5, NFATC3, NIP7, NKD1, NLRC3, NLRC5, NMRAL1, NOD2, NOMO1, NOXO1, NPIPA1, NPIPA5, NQO1, NSMCE1, NUBP1, NUDT21, NUDT7, NUP93, NUTF2, OGFOD1, ORC6, OSGIN1, PALB2, PARN, PDILT, PDP2, PDPR, PDZD9, PHAF1, PHKB, PHKG2, PHLPP2, PKD1, PKD1L2, PKD1L3, PLCG2, PLK1, PLLP, PMFBP1, PMM2, POLR2C, POLR3E, POLR3K, PPL, PRKCB, PRMT7, PRSS27, PRSS54, PSKH1, RAB11FIP3, RANBP10, RBFOX1, RBL2, RFWD3, RHBDF1, RIPOR1, RNF40, RNPS1, ROGDI, RPGRIP1L, RSPRY1, SALL1, SCNN1B, SDR42E1, SEC14L5, SETD1A, SEZ6L2, SF3B3, SHCBP1, SHISA9, SIAH1, SLC12A3, SLC12A4, SLC38A7, SLC38A8, SLC5A11, SLC6A2, SLC7A5, SLC7A6, SLC9A5, SLX4, SMG1, SMIM22, SMPD3, SNN, SNTB2, SNX20, SNX29, SPSB3, SRL, SRRM2, ST3GAL2, STX1B, SYNGR3, SYT17, TANGO6, TAOK2, TBC1D10B, TEKT5, TENT4B, TERB1, TERF2IP, TGFB1I1, THUMPD1, TIGD7, TK2, TMC5, TMC7, TMED6, TMEM114, TMEM170A, TMEM204, TMEM231, TNRC6A, TOX3, TRAP1, TSNAXIP1, TVP23A, TXNDC11, TXNL4B, UBFD1, UBN1, UMOD, UQCRC2, USP10, USP31, USP7, UTP4, VAC14, VASN, VAT1L, VKORC1, VPS35, VPS35L, VWA3A, WDR59, WDR90, WFDC1, WWOX, WWP2, XPO6, XYLT1, ZC3H18, ZC3H7A, ZCCHC14, ZDHHC7, ZFHX3, ZFP1, ZFPM1, ZNF174, ZNF19, ZNF200, ZNF23, ZNF319, ZNF423, ZNF48, ZNF500, ZNF598, ZNF668, ZNF785, ZNF821, ZNRF1

Column: mmc2.xlsx-R20H16-Chinese; mmc2.xlsx-R20H16-Human
Genes (77): ADAT1, CACNG3, CARHSP1, CBFB, CCNF, CDH11, CDH13, CDH8, CES5A, CFDP1, CKLF, COTL1, CPNE2, CREBBP, CYB5B, DEXI, DHX38, DOK4, DYNLRB2, EMP2, FA2H, FAM234A, FLYWCH2, GDE1, GFOD2, GNAO1, HMOX2, HSBP1, HSDL1, IL34, IQCK, IRF8, KARS1, KIAA0513, LCMT1, LITAF, MEIOB, METTL22, MPHOSPH6, NAE1, NDE1, NDUFAB1, NETO2, NMRAL1, NQO1, NUDT7, PHKB, POLR2C, PRKCB, PSKH1, RANBP10, RNF40, RPGRIP1L, SEC14L5, SIAH1, SLC38A7, SLC6A2, SNN, SNX20, ST3GAL2, SYNGR3, TGFB1I1, TIGD7, TMC7, TMEM204, TMEM231, UBFD1, UBN1, UQCRC2, VAC14, WWP2, ZC3H7A, ZFP1, ZNF200, ZNF668, ZNF821, ZNRF1

Column: mmc2.xlsx-RXHX-Chinese_Gene
Genes (145): ACE2, ACSL4, AIFM1, AMELX, AP1S2, APEX2, APOO, AR, ARHGEF6, ARMCX3, ASB11, ATG4A, ATP6AP2, BRS3, CASK, CCDC160, CD40LG, CD99L2, CETN2, CHRDL1, CHST7, CITED1, CLIC2, CLTRN, CMC4, DKC1, DLG3, DRP2, DYNLT3, EFNB1, EIF1AX, EIF4H, F9, FAM199X, FAM3A, FATE1, FGF13, FGF16, FOXP3, G6PD, GLRA2, GPC4, GPR34, GPRASP3, GRPR, HDAC6, HUWE1, IGBP1, INTS6L, ITM2A, KLHL15, KRABD4, L1CAM, LAMP2, LHFPL1, MAGEB1, MAGEB10, MAGED2, MECP2, MORC4, MOSPD1, MPP1, MSN, MTCP1, MTM1, NDP, NDUFA1, NKAP, NKRF, NLGN4Y, NONO, NSDHL, NXT2, OCRL, OPHN1, P2RY10, PABPC5, PCDH19, PCYT1B, PDHA1, PGK1, PHKA1, PIGA, PIR, PLAC1, PLS3, PNMA3, PNPLA4, PRDX4, PRKX, PRPS1, PRRG1, RAB33A, RAB39B, RAB40AL, RAP2C, RBBP7, RBM3, RBM41, RBMX2, RGN, RLIM, RNF113A, RNF128, RP2, RPS4Y1, RRAGB, RTL8B, RTL8C, SASH3, SAT1, SCML2, SEPHS1, SH2D1A, SH3BGRL, SLC25A14, SLC6A8, SLITRK2, SNX12, SNX14, STARD3NL, STK26, SUV39H1, SYP, TBC1D25, TENT5D, TFE3, THOC2, TKTL1, TLR8, TMEM164, TMEM255A, TMEM47, TSC22D3, TSPAN7, UBL4A, UPF3B, UPRT, WDR44, WDR45, XAGE5, ZBTB33, ZC4H2, ZDHHC15, ZMYM3

Column: mmc2.xlsx-RXHX-Human_Gene
Genes (455): ABCB7, ACE2, ACOT9, ACSL4, ADGRG2, ADGRG4, AFF2, AGTR2, AKAP14, ALAS2, ALG13, AMELX, AMMECR1, AMOT, ANOS1, AP1S2, APLN, APOO, APOOL, AR, ARHGAP36, ARHGAP4, ARHGAP6, ARHGEF6, ARHGEF9, ARL13A, ARMCX4, ARMCX5-GPRASP2, ARR3, ARSF, ARSH, ARSL, ASB11, ASB9, ATG4A, ATP11C, ATP1B4, ATP2B3, ATP6AP1, ATP6AP2, ATP7A, ATRX, ATXN3L, AWAT1, AWAT2, BCAP31, BCLAF3, BCOR, BCORL1, BEND2, BMX, BRWD3, CA5B, CAPN6, CASK, CCDC120, CCNB3, CD99, CD99L2, CDKL5, CENPI, CFAP47, CFP, CHIC1, CHM, CHRDL1, CHST7, CLCN4, CLCN5, CLDN2, CLTRN, CNKSR2, COL4A5, COL4A6, COX7B, CSAG3, CSTF2, CT45A1, CT45A10, CT45A7, CT47A1, CT47A10, CT47A11, CT47A12, CT47A2, CT47A3, CT47A4, CT47A5, CT47A6, CT47A8, CT47A9, CT55, CTPS2, CUL4B, CXorf58, CXorf66, CYBB, DACH2, DCX, DDX3X, DGAT2L6, DGKK, DHRSX, DIAPH2, DIPK2B, DKC1, DLG3, DMD, DNAAF6, DOCK11, DRP2, EDA, EDA2R, EFHC2, EGFL6, EIF1AX, EIF2S3, ELF4, EMD, ENOX2, EOLA2, ERCC6L, F8, F9, FAAH2, FAM120C, FAM133A, FAM199X, FAM50A, FAM9B, FAM9C, FANCB, FATE1, FGD1, FGF13, FHL1, FLNA, FMR1, FMR1NB, FOXO4, FRMPD3, FRMPD4, FUNDC1, G6PD, GAB3, GABRA3, GABRQ, GAGE12B, GAGE12C, GAGE12D, GAGE12E, GAGE12F, GAGE12G, GAGE12H, GAGE12I, GAGE12J, GAGE13, GAGE2A, GAGE2C, GAGE2E, GAGE6, GAGE8, GDI1, GEMIN8, GK, GLRA2, GNL3L, GPC3, GPC4, GPKOW, GPM6B, GPR143, GPR173, GPRASP1, GRIA3, GRPR, GUCY2F, GYG2, HCCS, HCFC1, HDAC6, HDAC8, HDX, HEPH, HMGN5, HPRT1, HS6ST2, HSFX1, HSFX2, HTATSF1, HTR2C, HUWE1, IDS, IGBP1, IGSF1, IKBKG, IL13RA1, IL13RA2, IL1RAPL1, IL1RAPL2, INTS6L, IQSEC2, IRAK1, ITIH6, JADE3, KANTR, KCND1, KDM5C, KDM6A, KIAA1210, KIF4A, KLF8, KLHL13, KLHL34, KLHL4, KRABD4, LAMP2, LANCL3, LHFPL1, LONRF3, LPAR4, LRCH2, MAGEA6, MAGEB1, MAGEB10, MAGEB17, MAGEB2, MAGEB3, MAGEC3, MAGED1, MAGED2, MAGT1, MAMLD1, MAOA, MAOB, MAP3K15, MAP7D2, MAP7D3, MBNL3, MBTPS2, MCF2, MECP2, MED12, MED14, MID1, MID1IP1, MID2, MOSPD1, MOSPD2, MPP1, MSL3, MSN, MTM1, MTMR1, MTMR8, MXRA5, NALF2, NBDY, NDP, NEXMIF, NHS, NHSL2, NLGN3, NLGN4X, NONO, NOX1, NRK, NUDT10, NUDT11, NUP62CL, NXF2, NXF2B, NXF3, OCRL, OFD1, OGT, OPHN1, OPN1LW, OTC, OTUD5, PABIR2, PABIR3, PAK3, PASD1, PCDH11X, PCDH19, PCYT1B, PDK3, PFKFB1, PGRMC1, PHEX, PHF6, PHF8, PHKA1, PHKA2, PIGA, PIM2, PIN4, PIR, PLAC1, PLP1, PLP2, PLS3, PLXNA3, PNPLA4, POF1B, POLA1, PPEF1, PRDX4, PRKX, PRPS1, PRPS2, PRRG1, PTCHD1, PUDP, PWWP3B, RAB9A, RADX, RAI2, RAP2C, RBBP7, RBM10, RBM3, RBM41, RBMX, RENBP, REPS2, RGN, RIPPLY1, RNF128, RP2, RPGR, RPS6KA3, RPS6KA6, RRAGB, RS1, RTL4, RTL8B, RTL9, SAGE1, SASH3, SATL1, SCML1, SCML2, SERTM2, SH2D1A, SH3BGRL, SH3KBP1, SHROOM2, SHROOM4, SLC16A2, SLC25A43, SLC38A5, SLC6A14, SLC9A6, SLC9A7, SLITRK4, SMARCA1, SMC1A, SMPX, SMS, SNX12, SOWAHD, SOX3, SPANXN3, SPANXN4, SPIN3, SSX3, SSX4, SSX4B, SSX7, STAG2, STARD8, STEEP1, STK26, STS, SUPT20HL2, SYAP1, SYN1, SYTL4, SYTL5, TAB3, TAF7L, TBC1D8B, TBL1X, TBX22, TCEAL4, TCEANC, TENM1, TENT5D, TEX11, TFE3, THOC2, TIMM8A, TKTL1, TLR7, TLR8, TMEM164, TMEM185A, TMEM187, TMEM255A, TMEM35A, TMEM47, TNMD, TRAPPC2, TREX2, TRMT2B, TRPC5, TRPC5OS, TSC22D3, TSPAN7, TSR2, TXLNG, UBE2A, UBE2NL, UPRT, USP9X, UTP14A, UXT, VBP1, VCX3B, VEGFD, VGLL1, VMA21, VSIG1, VSIG4, WDR13, WDR44, WDR45, WNK3, WWC3, XAGE3, XG, XIAP, XK, XPNPEP2, YY2, ZBTB33, ZC3H12B, ZDHHC15, ZDHHC9, ZFP92, ZMYM3, ZNF157, ZNF182, ZNF185, ZNF275, ZNF280C, ZNF41, ZNF449, ZNF674, ZNF711, ZNF75D, ZNF81, ZRSR2

Column: mmc2.xlsx-RXHX-Chinese; mmc2.xlsx-RXHX-Human
Genes (86): ACE2, ACSL4, AMELX, AP1S2, APOO, AR, ARHGEF6, ASB11, ATG4A, ATP6AP2, CASK, CD99L2, CHRDL1, CHST7, CLTRN, DKC1, DLG3, DRP2, EIF1AX, F9, FAM199X, FATE1, FGF13, G6PD, GLRA2, GPC4, GRPR, HDAC6, HUWE1, IGBP1, INTS6L, LAMP2, LHFPL1, MAGEB1, MAGEB10, MAGED2, MECP2, MOSPD1, MPP1, MSN, MTM1, NDP, NONO, OCRL, OPHN1, PCDH19, PCYT1B, PHKA1, PIGA, PIR, PLAC1, PLS3, PNPLA4, PRDX4, PRKX, PRPS1, PRRG1, RAP2C, RBBP7, RBM3, RBM41, RGN, RNF128, RP2, RRAGB, RTL8B, SASH3, SCML2, SH2D1A, SH3BGRL, SNX12, TENT5D, TFE3, THOC2, TKTL1, TLR8, TMEM164, TMEM47, TSC22D3, TSPAN7, UPRT, WDR44, WDR45, ZBTB33, ZDHHC15, ZMYM3
